Paper: PMC6579913
Gene lists read by software from the paper's tables and supplementary files (Rummagene). Names were converted to human gene symbols, whatever the organism studied; row order is not kept.

Column: fphys-10-00633.nxml--Gene
Caption: in triplicate. Specific primers pairs (IDT, Skokie, IL, United States) employed are reported in **Table 1**  Specific primers pairs (IDT, Skokie, IL, United States) employed in the experimentsRUNX2DSPPAXIN2COL1A1GAPDHHPRT1
Genes (6): COL1A1 HPRT1 AXIN2 DSPP GAPDH RUNX2
